Paper: PMC8727288
Source: Rummagene, which extracts columns of genes from supplementary tables. Genes are given as human symbols even where the study used another organism, and not in the table's order.

Column: 41375_2021_1344_MOESM1_ESM.docx-1-Nearest_Gene_s; 41375_2021_1344_MOESM1_ESM.docx-2-Nearest_Gene_s
Caption: we had two EA cohorts: a screening cohort and a clinical cohort (Supplementary Fig. **1**)  Supplemental Material
Genes (22): IRF8, LEF1, TERT, POT1, POU5F1B, TMPRSS5, RHOU, ZBTB7A, BAK1, NCAPH2, BCL2, EOMES, CXXC1, BANK1, OAS3, RPLP1, IPCEF1, IRF4, ILRUN, PMAIP1, FARP2, ODF1
